Paper: PMC11098475
Source: Rummagene, which extracts columns of genes from supplementary tables. Genes are given as human symbols even where the study used another organism, and not in the table's order.

Column: pone.0301267.s001.xlsx-Table_S1-Unnamed_0
Genes (55): HOXA4, DNAJB1, ALB, DOK2, MYLK3, HAND1, FOXJ1, SERPINA3, MMP8, MARCO, OPN1SW, HSPH1, HSPA1A, TNC, HSPA6, FGG, CHI3L2, FGA, LYVE1, FAM216B, GPRC5A, HSPA1B, CHI3L1, OTP, CCL26, MGP, SLPI, ENTPD8, SERPINH1, ACTG2, HSPE1-MOB4, PRDM13, SULT1E1, TTR, HMOX1, CNN1, PLA2G2A, LTF, PITX2, FGB, HOXA5, DES, POTEF, HOXA7, SHOX2, CP, DMRT3, GTF2A1L, HOXC10, SPR, GTSF1, HSPB1, SCARA5, CXCL6, CFC1B

Column: pone.0301267.s001.xlsx-Table_S2-Unnamed_0
Genes (70): OR2C3, PRR35, TBC1D3E, HSPA6, FAT2, USP17L18, BARHL1, TFAP2A, RORC, USP17L3, PCSK9, GALNT5, AHSP, AVPR2, NPAS4, PCP2, JAML, GCSAML, NRK, ZIC4, CRTAM, CDH15, IRX5, TBC1D3K, FGF3, COMP, INSRR, CT45A5, SLC22A31, LBX1, DAO, EOMES, BARHL2, ZP2, GRM4, LHX1, HSPA1A, IRX1, LHX5, TLX3, LMAN1L, KASH5, IL16, MRLN, FAM90A9, HBD, PAX3, SCGN, COL13A1, RHBG, GPR101, ALAS2, UNCX, IRX2, LINGO4, SLITRK6, TBC1D3F, OTX2, SLC26A5, CDC42BPG, USP17L8, SKOR2, HLA-DQB2, GABRA6, CNPY1, OPN1SW, RXFP4, TFAP2B, EN2, USP17L21

Column: pone.0301267.s001.xlsx-Table_S5-Unnamed_0
Genes (17): YWHAG, MBP, HSPA1A, PRKCA, BAG3, GNG13, FKBP4, HSP90AA1, HSPA6, POLR2A, OPN1SW, DNAJB1, SOX9, SNCA, CACNA1A, NOS1, MAPT
